Paper: PMC7089973
Gene lists read by software from the paper's tables and supplementary files (Rummagene). Names were converted to human gene symbols, whatever the organism studied; row order is not kept.

Column: 41525_2020_Article_121.nxml--Gene
Caption: and revealed a hotspot somatic variant in FGFR3 (c.746C>G, p.Ser249Cys), which is present in ~**1**  Germline and somatic variants identified in the proband via circulating tumor DNA analysisBAP1FGFR3KMT2DEP300KDM6ASTAG2
Genes (6): KDM6A, FGFR3, STAG2, KMT2D, BAP1, EP300
